Paper: PMC8691139
Source: Rummagene, which extracts columns of genes from supplementary tables. Genes are given as human symbols even where the study used another organism, and not in the table's order.

Column: DataSheet_1.xlsx-Table_S3-Table_S3_The_74_genes_detected_as_DEGs_in_chromosome_13_of_SiHa_as_compared_with_NHEK; DataSheet_1.xlsx-Table_S3-Unnamed_14
Caption: approximately 90.8 million for NHEK and 153.7 million for SiHa reads were obtained ( **Table S1**)  Click here for additional data file
Genes (74): ADPRHL1, AKAP11, ALG5, ATP12A, ATP7B, CARS2, CCNA1, CDADC1, CDC16, CHAMP1, CLN5, COL4A1, COL4A2, COMMD6, DCLK1, DGKH, DIAPH3, DOCK9, EEF1AKMT1, ELF1, ENOX1, EPSTI1, FAM124A, FARP1, FOXO1, FRY, GJA3, GJB2, GJB6, GPC6, GPR180, GRTP1, HMGB1, HS6ST3, HSPH1, IFT88, IRS2, ITM2B, KLF12, KLF5, LATS2, LIG4, LPAR6, MRPL57, MTUS2, MYCBP2, N4BP2L1, NALCN, NBEA, NEK3, PCDH9, POGLUT2, PROSER1, RAP2A, RASA3, RASL11A, RFC3, RFXAP, SAP18, SCEL, SKA3, SLC46A3, SLC7A1, SLITRK5, SLITRK6, SMAD9, TBC1D4, TEX30, THSD1, TSC22D1, WASF3, WDFY2, ZIC2, ZIC5
